Paper: PMC12634441
Source: Rummagene, which extracts columns of genes from supplementary tables. Genes are given as human symbols even where the study used another organism, and not in the table's order.

Column: 41375_2025_2771_MOESM7_ESM.xlsx-RNAseq-Table_S2_Bulk_RNA-seq_GATA2_vs_control_Only_p-adj_0_05
Genes (656): CLNK, RASA4B, HNMT, DTX4, ZHX3, ADAM19, FSCN1, MGST3, MPP3, GIMAP8, GALNT12, CHAC1, PROM1, C2CD2, HLA-DRA, TTC7A, DNMT3B, TMT1B, SH3RF3, ZNF154, NID1, BACE1, GNGT2, ABHD17C, HMGB3, SESN2, ABCA6, TLR1, CX3CR1, HADH, HDHD5, CLMN, ARHGAP22, PHACTR1, PIGR, MCOLN2, EPB41L2, BCL6, BNIP3, MAGED4, RGS12, SNN, ZSCAN18, TYRO3, CD180, TIMP3, VAV2, CLEC10A, OAS1, FZD2, FAM13A, GZMB, CD3E, DIPK1B, FMNL2, SETD7, TCAF2, LPL, KLF10, CYP27A1, SLCO4A1, YBX3, NRXN2, CD1C, CHRDL1, DEPP1, AFF3, NOD2, TNFSF13B, BIN1, TTC24, RPS6KA2, HGF, NRSN2, IGSF6, GASK1B, MS4A14, SCARF1, TAMALIN, HDAC9, VASH1, PTPRD, ACACA, NLRP1, JAML, AREG, ASNS, ST6GALNAC3, FOSL2, FCER2, AHR, CLIC5, EPHB3, C1orf21, PNPLA3, AHDC1, USP13, SDC2, DPP4, LILRB4, CIMAP1B, GPSM1, PDE9A, CPNE7, DSE, FYN, FLT3, SOD2, EPN1, BCAM, CACNB4, GPNMB, LY6E, SLC25A23, HOMER2, ABI3, CNTNAP2, ABCD1, BAHCC1, SYTL4, JAK3, NEGR1, SIGLEC9, TNFSF15, CES1, ITGAD, SPINDOC, AHRR, CLEC2D, WDR54, NPDC1, MPZL1, IRF5, PCK2, SGPL1, RAB11FIP5, CD6, TIFAB, SLAMF8, KLRK1, RNASE6, NPIPB3, CCL22, SCARB2, CALN1, ROBO4, TMEM121B, CAPN2, CCR7, NOTCH3, RAB7B, OAS2, APOL3, NKAIN2, MORC4, TMIGD2, FPR3, OLR1, CSPG4, GATM, UMODL1, MOB3B, ZFTA, SH3PXD2B, CTNND1, ADRB1, HOXA3, CAMK2D, ALDH1L2, INPP5F, PARM1, MMP1, WASF1, MYOM2, SCRN1, COL6A2, PPP2R2B, TLR7, STAB1, SNCA, PSD3, TIGAR, FREM1, CLDN10, MARVELD1, MMP19, PTH1R, COL24A1, THBD, TP53I11, LHFPL6, ANGPT1, PRELID3A, LRRC8C, LHX6, NEIL2, ZNF608, HILPDA, CD1E, CREB5, PLEKHO1, ASGR1, TASL, RBFOX2, CCR6, LILRB1, EVC, IER5L, ME1, TRIM71, HLA-DOA, MX1, CD74, SMARCA1, NFKB2, IRF8, PTPRCAP, HLA-DQA2, CLEC4E, LTB, ASS1, ABCB1, PTPRE, DUSP4, OLFML2A, NAAA, SCPEP1, MAML2, SYT2, LYN, ENG, TRPM2, PLD4, STARD9, TLR8, GPR162, ST14, POU2F2, TRH, COL5A1, ENPP2, FABP3, C10orf105, PRR16, SYNJ2BP, LAP3, GNG7, RNF144B, PTGFRN, LSP1, EVPL, DPYSL2, FGL2, EEPD1, HOXA7, SIRPB2, RASSF4, STK32B, SAMHD1, ELK3, LPAR6, PLTP, GLIPR1, DAB2, ASMTL, KCNC3, ARL10, PEG3, DDIT4, VWF, ADGRG1, SSBP2, BICD1, TCF4, MTCH1, SH3BP4, SLC20A1, GUCY1A1, TIFA, LEF1, UBXN11, A2M, UNC5B, AK5, TLR2, ITGA7, TBC1D14, LPAR3, DSC2, UBE2E2, DOCK4, AGRN, LDHA, SBF2, CD101, SOCS3, THRB, TAP2, FSTL1, SH2B2, RCOR2, ADGRD1, FBXO41, SH3BP5, SH3TC1, PHOSPHO2-KLHL23, FHL1, HTR7, CRISPLD1, SLC8A1, S100A10, TRIP10, TBC1D16, IRAK2, MEF2D, TMEM236, LRRC8D, MYO1B, ACKR3, ZNF385A, CPXM1, ADAMTS10, TUBA1A, ADAM28, RIMKLB, CSF1R, SORBS3, CD200, MARCHF1, BAALC, PTPN13, SPIB, INHBA, SETBP1, CIITA, PXDN, LDLRAD2, ICAM1, DUSP3, SPINK2, UST, MEF2C, CPED1, NLN, PTPN14, SLC38A1, CD36, SERPINA1, CYRIA, HTR1F, ASPH, IQGAP3, IRF4, PID1, ITGA6, SPARC, TNFAIP3, WDR49, CBX6, PLS3, GBP5, SCHIP1, TLR10, PUS7, FGFBP2, NLRC4, DHTKD1, RASA4, TMEM268, HCK, DCHS1, KCNMB1, SLC27A1, AGT, MAP3K6, GPRIN3, LTBP3, HLA-DQB1, CLEC7A, PTGIR, PTGER4, IL1R2, KLF4, NPR3, SLC23A2, HIVEP3, GPR183, HLA-DMB, HIC1, COL6A1, NFKBIZ, EPB41L3, CD93, CCR5, TNF, IFI16, TMEM200A, ATP9A, CD79B, ASGR2, DPYSL3, P2RX7, PHGDH, CD34, PAK1, MS4A7, CMTM4, TIE1, LY86, GPR18, MN1, RAB31, APCDD1, SCIMP, ARHGEF10L, TGIF2, ASIC1, PSAT1, ADAMDEC1, AKR1B1, HOPX, KCNQ3, LILRA6, RBM47, IL12RB2, PALLD, CLIC4, TSPAN33, PLCB4, C3, IFI30, HOXA10, LTBR, CCSER1, SHANK3, EBI3, SGSH, HLA-DMA, IL21R, PPM1F, CD1A, MYBPH, HIVEP1, RAMP1, PRKCE, HLA-DQA1, HOXA6, EIF2AK4, SLAMF7, FGD2, MYCN, TFEB, TRPS1, CD86, PABPC1L, DOCK1, CCDC3, PALD1, ARHGEF17, CLECL1, TNFRSF21, SDS, EVC2, RHBDF2, ADGRA3, MPEG1, DAGLA, PFKM, SLC5A3, PHKA1, LTA4H, ITPRIPL1, DPYD, PLXDC2, CDK18, SOX18, FAM234B, HTRA3, SLC12A7, CCR1, INPP4B, STMN3, EMP1, AQP9, ALDH7A1, LAMB2, DNM1, SIDT1, UNC13B, TNFSF8, HMGA2, CPNE8, FABP5, CD7, SERPINB9, MRC1, TERT, NUDT5, SERPINF1, LPXN, TYMP, PRKCH, MPL, GAS6, FBLN1, EPS8, CD300E, FAM171B, TNS3, CYP2S1, CYFIP1, MAGED4B, RBPMS, CMKLR1, SLC26A11, PEA15, MS4A6A, CD109, CNN3, ARHGAP31, SLC43A2, SPOCK2, RPS6KA4, ZNF532, SERPING1, KCNJ15, MEF2A, OGFRL1, ADGRA2, WDFY4, CRHBP, HLA-DPB1, TNFRSF1B, PRAG1, VNN1, FGD6, SFMBT2, CD14, GPT2, S100Z, MYCL, NCAM1, HIP1, GPR35, SLC25A19, MYO1E, CYBB, GPR68, LILRB3, IL27RA, VCAN, SMO, ANKS6, IGSF10, KLRC4-KLRK1, ACOX2, GNAI1, RAI14, AKT3, TMEM163, CEP68, C1QTNF4, RGL1, EGR2, HOXA9, FBXO44, BMF, ARMCX1, RALGDS, ETV5, TNNI2, NOG, ZFP36L1, TMEM221, SLC37A2, ROBO3, KCTD12, ZFHX3, RUNX3, PLEKHA5, HENMT1, ZNF366, CLEC4A, ELN, PLXNB2, PLBD1, SMIM24, GAS7, OAS3, KIF7, LILRA1, NCALD, CMTM3, DCANP1, KCNMB4, MYO5C, TRAF1, F2RL1, C12orf75, FGD5, GBP4, NUDT11, CYGB, PGGHG, SGK1, NUDT8, DAPP1, ZNF681, IL1RN, DISC1, TGFBI, ST18, ABI2, TSPAN13, MAFB, TBC1D9, FCMR, LPCAT1, ZBTB46, NAIP, PTK7, RGS10, NRP1, DKK2, HOXA5, SRGAP2, RUFY3, IL13RA1, PRDM16, FBLN2, SLC11A1, BEX3, P2RY6, S100A12, ATP10A, PTPRO, RIN2, ZBTB21, SLC15A3, KLRC4, PTPRM, CTSH, CLN8, SOX4, TLR6, MAP4K1, ADCY3, HLA-DPA1, MYOF, ACY3, CBX2, GBP2, ZNF467, TUBB4A, GALNT18, KYNU

Column: 41375_2025_2771_MOESM7_ESM.xlsx-RNAseq-Unnamed_7
Genes (845): PDE3B, TLN1, DYSF, JAZF1, GIPR, ALOX5AP, C3AR1, CYLD, HSPA1A, ZNF792, FAM117A, CCL23, SLFN12, NXF3, ANXA8, MAN2B2, FBF1, DNASE1L1, KCNK5, CES4A, PGLYRP1, SMPD1, PPM1A, IGSF9B, ARL4A, DOP1B, ABCC5, AJAP1, LRIG1, FLNA, NUTM2A, IL3RA, GPR153, IGFBP4, ABCC4, ADGRB2, B4GALT5, SUCNR1, PNPLA7, GATA1, CCDC170, PPP1R3D, TP53INP1, MFSD6, NTNG2, AP5B1, DIAPH1, PARP8, SVIL, RALGPS1, SHISA4, TMC8, TNS4, ZHX2, NCOA4, TPST1, TCTN3, PIM1, RHBDD2, LAMP2, STXBP2, RARG, C1RL, HSD3B7, PEG10, ZMAT3, NECTIN1, HYAL3, ABO, SERPINB10, PRKAB1, MATN2, LUM, RNF144A, PLXNB1, AFAP1, DNAJC5, CFH, SLC22A31, PGM1, MYO15B, ARFGEF1, FAM171A1, TPM1, COTL1, ATP2B4, CROT, GALM, RIPK3, MXD1, RAB5B, ATOSB, HSD17B4, ARSD, TWIST1, SYTL3, PIK3R6, DOK3, RGS9, ST3GAL4, BCL2, CD37, IL2RA, CNIH4, SLC4A11, EBP, PKD2, MAN1A1, ARL11, FHL3, CD38, TAFA2, DEFA4, CYP4F3, ATP1A4, PRSS3, STOX2, LIMD2, MIIP, SLC17A8, IER5, SERPINB1, CLEC12A, SLC28A3, S100A6, ITGB7, TNIK, MOCOS, ZDHHC2, APOL4, BTG1, CORO6, ARRDC1, TMBIM1, DEFA1, ENTPD1, RASAL3, MYRIP, ELL2, MSS51, NBPF11, PPBP, TUBB1, ANPEP, TENT5C, ENTPD7, CST7, MMP2, CD70, CR1, PACS1, LPCAT2, FBP1, CBX7, SH2D2A, CHPF, MPZL3, PRNP, PHLDA1, B3GNT8, GSTT2, DCUN1D3, PYGL, TTLL7, ABCA13, CASQ1, ROPN1L, CPNE2, RHOB, PTPN5, BCL2L11, RNF122, NFATC3, H2BC12, CASZ1, MYO1G, MAN1C1, BST1, C2CD2L, MAP3K5, CREB3L3, STAC, PFKFB2, RNASE2, INPP5A, ARHGEF6, PHOSPHO1, SCN2A, STING1, ABCA7, CDC42SE1, PTPN4, KSR1, GCSAML, F11R, MTCL1, SLC24A3, PLEKHA2, BEX1, SLC51A, PCLO, TRAPPC14, TMEM131, TRAT1, NFE2, ACVR1B, STAT4, BPI, S1PR4, GFI1, BASP1, ST3GAL2, FAM124A, BTK, IRS2, CYFIP2, GAB2, MNDA, ARMC5, FSTL4, TUBB2A, MAST4, TOR1AIP1, RAB11FIP4, CCR3, TTC39B, DNAJC3, FKBP1B, RNASE3, ANXA3, ZDBF2, VAT1, SOS1, FLNB, IGFN1, PLIN2, LYRM1, HOMER3, PDZD8, CITED2, APMAP, GMCL1, IQSEC1, PRSS33, PAFAH2, P2RY2, SELL, CALR, CD24, FUCA2, XYLT1, PADI4, CLEC11A, USP20, RAB3D, TMEM120A, CXCR4, PTPN7, TARP, ARSB, TACSTD2, SLC39A11, SERPINB2, LGALS12, LRP10, GRK2, GPR65, CISH, PPP1R26, CD69, ERN1, CDKN2D, VTA1, CEBPB, PLA2G4D, TRERF1, GATA2, KIRREL3, ATP10D, KCNN3, LAMA1, HBZ, KLHL21, SLC2A8, TENT5A, MGAT3, ATP8B3, TLE1, SLC4A1, LAPTM5, RHOH, IL16, USP48, BHLHE40, STK17A, KLF5, MSRB1, IKZF2, DUSP5, LIN7A, NCF4, EIF2AK3, PIEZO2, LTBP1, PNPLA1, RGL4, VWA7, CSTA, SEC14L2, MFAP3L, DGAT1, CCNA1, HSPA4L, PLPP1, STAC3, OTUD7B, ERVFRD-1, LTC4S, RAPGEF5, MAX, KRT86, SLC38A10, LAT, PTGDR2, NBPF3, ATG7, ANXA8L1, ICAM3, RNF11, DTWD2, OLIG1, IL5RA, NAALADL1, TLDC2, ALDH4A1, SFXN1, IL17RB, IL18R1, CLINT1, CLC, ADGRE3, DEFA3, CHD7, DUSP6, EPS15L1, ZBTB7A, BACH1, ITGAL, MBOAT1, FCAR, GSTM2, RAB44, RAB37, GPR34, NFAM1, ZDHHC19, DHRS7, SUSD1, ARHGAP6, GPR160, AQP3, PXK, PIK3CB, PTAFR, ACTN1, ELANE, SERINC2, GDF11, LFNG, TGFA, PRTN3, KANSL3, STX11, SSTR2, DMTN, B2M, TMEM229B, CEACAM3, TMEM273, TEX15, RRBP1, FRMD3, ACOT11, ARHGEF18, ETS1, HAL, LYL1, HRH4, AAK1, SLC2A10, CRPPA, RFLNB, SLC48A1, GLI2, MAP4K4, AZI2, AP1S2, MPO, POLR3B, RENBP, BIN2, SOS2, SIGLEC10, CCPG1, CASD1, CBX4, ADCY4, SEL1L3, GADD45A, ASRGL1, COL9A1, DEFA1B, TFR2, ZNF33A, GNG2, HELZ2, PEAK3, CEBPE, ATP11B, TMEM154, SACK1A, MFSD6L, GYG1, RFX8, SRGN, ALDH3B1, LCP2, RAC2, USP53, VPS53, NDRG1, FBXW10B, DAG1, CYSLTR2, A4GALT, BSDC1, CLCF1, ALAS1, ADD3, ATP8B4, SLC45A3, LRP3, MAPRE3, SLC26A2, NCF1, EDEM2, KCNH2, EEIG1, MYB, CDA, CD47, SLC7A8, IL9R, DPY19L1, SCUBE1, TM6SF1, HIPK1, DGKD, SLC22A15, SLC26A8, CAMK1, F2RL3, VLDLR, GCNT2, SLC44A3, ITGA9, AOC1, STON1-GTF2A1L, PTCH1, JARID2, TSPAN2, TUBA4A, CD200R1, CPD, CEACAM6, EVI2B, NTRK1, FRY, SEPHS2, IDS, LNPEP, SELPLG, CSRP1, CMPK2, KCNE3, RIN3, FCRL2, PIWIL4, CORO2A, GDPD5, ZFP92, ANO7, CDC42BPA, COL6A5, CHN2, MINDY1, SEC24D, GALNT3, LAIR1, CA8, AMPD3, ARHGAP9, ZER1, CTNS, LTF, F5, SLC47A1, COL9A2, GALNT10, SEPTIN1, KRT81, COCH, SLC16A3, DMD, PLPPR3, CD55, ATP2A3, SAT1, RGS18, CYP11A1, SLC10A3, PBXIP1, SMAD7, EPAS1, HSH2D, CDK14, CHPT1, TXNIP, AZU1, PIM2, FNDC3B, TBC1D13, MCTP1, PLD3, PLEKHG3, ANXA11, CLU, TMSB4X, PMP22, THSD7A, MLC1, NLRC3, PNPLA2, CEACAM1, SOCS1, DES, ESYT1, SYNGR2, CLCN4, GPRC5C, CLSTN3, SEMA7A, ITGA2B, CNR2, CDKN2B, BMX, TNFSF12, BAIAP3, OAZ1, ILRUN, NLK, DPEP2, S1PR1, PNPLA6, SLC6A19, AKAP12, MSRB3, IL4, P2RX1, ITPKB, P4HB, GPR137B, HIPK2, RCBTB1, TGFBR3, HOXB6, UNC13D, LMTK3, PRG3, ACOX1, H6PD, TP53RK, JAG1, MMP25, THBS4, EYA1, TESPA1, ADARB1, DOCK6, HOXB3, ADAM23, AIG1, ADAM8, CABIN1, UBASH3B, HS6ST1, CHST12, KBTBD11, CAMK1D, DMXL2, KY, CDC14B, SKI, LRG1, EPX, ORAI1, PLA2G4A, ALOX5, ANKRD33B, ACTN4, OSM, BCL2L1, CD46, LIF, COL23A1, LPAR5, BMP1, EPOR, CD84, CXCR2, ALDH3A2, TCP11L2, KLF2, STARD4, VPS13A, ELFN2, MCU, SAMD9, C5AR2, UGP2, IL32, RASSF5, CACNG8, TXNDC11, LAX1, SUCO, TPCN1, B4GALNT3, NDFIP2, IKZF3, ABHD2, CD82, DLG5, ZNF438, EHD1, ADAMTS1, AXIN2, MS4A3, CRLF2, RTN3, GAPT, SIGLEC5, FCRL3, ARAP3, MCOLN1, AGFG2, RTN2, GNE, WSCD1, TEX30, CCDC126, FGD3, TRPM6, ORMDL3, ABHD5, NBEAL2, HDC, GLMP, FAM107B, GCA, ADGRE1, TNFAIP8, PTGS1, BRPF3, MBOAT7, PHKA2, SEC14L6, ITPR2, SAMD14, SLC44A1, CHST11, CASP8, CAMLG, JPH1, PRRT4, CRIM1, AFF2, EDARADD, PDE4A, ITGAM, NR4A3, SPMIP5, VGLL3, CCL13, ATXN1, TOR4A, TNRC6C, NUCB2, CHI3L1, CCL5, C11orf21, ADPRH, WDR26, CACNA1D, PIP4K2C, OSBPL5, GRB10, CD244, LRPAP1, CHRNA6, DACH1, RCSD1, ESYT3, PCNX1, APBB2, PCTP, QSOX1, HNRNPLL, COL17A1, MYADM, LYVE1, SURF4, C16orf54, BEGAIN, GP1BB, PLAAT5, CXCR1, COL4A1, RBL2, GSTO1, CRACR2B, RNF24, MICALL2, LOC102724250, HK3, DGKG, PPP2R2D, ESPN, VAMP7, ORAI2, SYNJ2, SWAP70, SP4, G6PD, MTMR3, PRSS57, TNFSF14, CCDC88B, DNAJB9, YPEL3, ALS2, PGD, PAG1, LGALS8, MLXIPL, RAB3B, LPGAT1, KDM1B, SLC45A4, ANTXR2, SAMD9L, TNXB, OLFM4, TCN1, IL33R, SDC1, DAPK2, ANKRD18A, PLCB2, SLFN13, TRIM16, ABCC1, SPIRE1, KITLG, KIF21B, RNF10, FGFR2, PTPN22, TRAF3IP3, CEACAM8, CKAP4, ABTB3, GABARAPL1, MTARC1, CD200R1L, PRG2, CD52, FCRL1, GLT8D1, SOCS2, PTGDS, PAPSS1, TLE4, TGFBR1, ALOX15, SLAMF1, MAP1LC3A, LILRA2, SYCP2L, ADCYAP1, ANXA1, STXBP5, STK26, CLTCL1, NPC2, VSIR, ALOX12B, CDKN2A, IRX6, NXPH3, TMEM87A, TADA2B, PTGIS, PLA2G6, CR2, NIPAL3, SLC10A7, CLEC4D, FRRS1, CD63, SNRK, FUT4, STON1, CILP2, TUBB2B, BACE2, HOXB2, KCNK6, GALC, RUNX1, TMEM38A, AKR1C3, TRAF4, ROGDI, CTSG, PLD1, PRKX, TAX1BP1, GPX3, SLPI, VASP, ORAI3, SH3BP5L, VSTM1, PLXNA2

Column: 41375_2025_2771_MOESM8_ESM.xlsx-ATACseq-Table_S3_Bulk_ATAC-seq_GATA2_vs_control_Only_p-adj_0_05
Genes (722): LETM1, PPM1K, ANO4, KCNQ3, TRAM2, SOBP, PRKCD, ZNF667, SPP2, CYP2F1, TNS3, LMNB2, RYR1, NEUROG3, CHST11, TRAF2, FOXRED2, TNFRSF10A, SGCE, ATP6V1E2, TRAPPC10, CLNK, AHRR, MYO5C, GRK6, AGAP3, SH3PXD2B, LCOR, CCDC69, TBC1D22A, RNLS, FAM167A, CELSR1, KIAA1671, PRKCE, PARVG, KREMEN1, RAD51B, CXXC5, SH3TC2, EP400, LIMS2, LSR, CDK6, CREM, LY75, ABTB2, RARA, NIBAN1, MGLL, RGS12, SCN5A, TBCE, FRMD4B, SIAE, CUL9, COL6A6, TMEM63C, ME3, DNAJB12, FSTL4, WASF2, SORBS3, SH3BP4, CABYR, INPP4B, CDH4, XPNPEP2, MYL2, GEMIN7, MGAT5, MYL4, SMARCA2, DHRSX, TRIM44, PEBP4, PRR5L, GZMK, MYCN, TGFBI, GFOD1, ZC3H12A, ARID1A, FAM53B, PRDM5, SPEF2, VOPP1, RILPL1, COL23A1, TSPAN4, SSTR3, LCT, NECTIN1, CDH23, REPIN1, RAI1, ZNF660, GSE1, NCALD, SSUH2, BCO2, AFF3, SAMD5, ETV6, SACK1G, ARHGAP12, PRDM11, AP2A2, ST7, MCF2L, GNA12, KLHDC4, FMN1, GSDME, DUSP22, CTNNA3, AP1S3, CBX7, COL26A1, FARS2, WDR1, MTUS1, AOAH, LTBP3, MAG, CSPG4, TBXA2R, TP53I11, CACTIN, INPP4A, DOCK9, EBF4, FHOD3, BRD1, ITGAM, LPIN1, SIK3, GAS7, PPM1J, LHX6, FHIT, DHTKD1, IL4I1, ALK, MYO16, COLQ, SLC38A1, LOC101927375, WWOX, LPP, HDAC3, DNMT3A, NOVA1, HTR1F, FOXN1, PTPRG, GUCY1A1, LZTFL1, IPCEF1, SH3KBP1, MMP9, WFS1, COL15A1, GPR146, INO80C, ARHGAP28, FBXW9, KIAA1614, FSIP1, ARHGAP24, DCK, SNX9, ITPKB, C16orf78, CORO2A, PTK2B, TASP1, BIN1, ICA1, ADA, SPRYD3, CX3CR1, RIN3, PRELID3A, PAWR, VPS37B, P2RY8, AKNA, DAB2IP, CABIN1, CLSTN2, WDR7, PI4KA, SRCIN1, NLN, OAF, SH3RF3, ATP2B2, SSH1, RBL1, BAALC, CCSER2, BCL11A, ARHGAP10, PRUNE2, ANK1, CFAP61, FXYD2, LOXHD1, ANO2, SH3TC1, NTN1, NOTCH1, CD93, IRF5, DHRS12, PNPLA7, SNAP25, ARHGAP22, KIRREL3, COMT, KCNH2, DOCK3, NAB2, SETBP1, NSMCE1, DNAH14, GRAMD1B, RAPGEF1, CHST15, PRKN, TANC1, NEK6, SMAD3, SF1, RUNX3, PREX2, HLA-DQA1, CACNA1C, LHFPL6, SLC4A3, STRBP, LAMA3, ADAMTS12, TNFSF15, ARSB, ANK2, ZNF366, POPDC1, TMEM231, MTUS2, ATP10A, PHF19, LOC101929614, RPS6KA4, MBP, C10orf71, SLC9C2, VAV3, HOXA7, DGKD, CAMTA1, PTPRF, LASP1, CLDN10, SLC7A2, TTC7A, NPPC, PDE2A, SHQ1, CHRDL1, ITGB5, ANXA6, PLXNA4, KDM4B, CNTNAP2, OPCML, ATP11A, MCM3AP, TRABD2A, IL31RA, ARPC1B, TMPRSS3, SLC43A2, HLA-DOA, UBE4B, STYK1, TBC1D9, NPR3, RGS10, NUP62, PHLDB2, IQSEC1, FBXO39, ANK3, APP, NUBP1, RGL1, FBLN1, ACOXL, HYOU1, HIVEP2, CLOCK, IRS1, PTPRM, INPP5D, SLC35F3, SLC25A43, PLD4, ORMDL3, CD6, CFAP46, UMODL1, EPB41L1, PLXNB2, IRF8, NEK8, ATAD2B, KALRN, CRHR2, PTPRS, TNIP3, TTC34, KDM2B, NRP1, PRKAG2, JAM2, ZMIZ1, VAV2, BLK, MVB12B, MYO5A, PRDM16, DAGLA, WDFY4, NAPA, AMZ1, PLCB4, BORCS8-MEF2B, SMAD6, MAP7D2, CLN8, PIK3R5, CXCL13, UNC5B, ANP32A, COLEC10, HPN, SCAMP4, CARD11, TMED5, MAN1C1, MEF2D, TNR, CTIF, SPNS3, INPP5F, RGS3, PHACTR1, COLEC11, EPHB1, DLG2, NCR2, SEPTIN11, IL17REL, ENOX1, SPNS2, SRGAP3, TERT, PRKAR1B, TNIP2, KIRREL1, GBA3, DAPP1, TCOF1, PDPK1, CSNK1G3, SLC1A2, ENTR1, NEURL3, UBE2E1, NFATC4, IKBKB, SYN2, CLIC5, SERPINE2, CLEC17A, TTC7B, ZMIZ2, HNRNPUL1, CD28, SGK1, VIPR1, MSI2, FKBP5, ABCB4, MACROH2A1, MYO1B, LY86, TET3, DPYSL3, POLE, TJP3, CACNA2D4, GABRB1, TRAPPC9, P2RX1, POU2F2, KIAA0513, EPB41L3, NRCAM, LARS2, GRIP1, RASGRF1, DTX4, MR1, MRC2, FLT3, NAV1, WNT10B, SH3BP5, SBF1, NDST2, VASH2, PTCH2, SPRED2, RILPL2, CUX1, ERC1, ADAMTS2, ADGRD1, RNF123, SMYD3, SYNE2, EMP2, BLNK, GNGT2, CHD9, HDAC4, XKR7, FAM111B, SSBP2, PIK3CG, DEXI, HIVEP3, RHBDF2, DCAKD, ZSCAN1, IGF2BP3, ELAVL2, MYT1L, LRRN1, WNT9B, SEPTIN9, FCHO1, TBL1X, ADRB1, INPP5B, SPEG, GPRIN3, BFSP2, PPP1R16B, DPYSL2, TMEM63A, ICAM1, CREB5, NCLN, ABCA6, MYO9B, CORIN, VAC14, RAP1GAP2, ACY3, SORL1, RAB5C, NAV3, MZB1, CUEDC1, THEMIS, ABCA4, SERPINF1, PDE8B, RET, SLC9A1, LGR6, HIP1, SWAP70, C2CD2, PARD3, MB, RIN2, IL16, RSPH4A, CNOT12, MEPE, ASIC2, MEGF11, DNASE1L3, ABLIM1, SUPT3H, TRAF5, CHD6, MIDEAS, C1QTNF4, BRF1, DPF1, SLC2A5, PEA15, PPP1R14C, RAPGEF4, SLC8A1, AGO2, DOCK4, EBI3, TBX19, KAZN, MS4A7, ITPR2, CLDN15, PAK3, DEPP1, KAT6B, DUSP2, ITGAE, BAIAP2, NXNL2, CORO2B, GALNT6, CD226, SIDT1, EDEM1, KCNQ2, DMRT1, SLC22A4, BAHCC1, TNFSF9, PPP2R3B, GRK5, CEACAM21, LMAN2, AFDN, MICAL1, GPR157, NSL1, LRRC28, MTMR12, SLC15A4, EIPR1, PPM1F, PALM2AKAP2, ZDHHC18, CDH17, ONECUT2, TBATA, AAAS, CNPY3, VPS13D, MEF2C, ATXN1, CHCHD6, CALN1, CYP7B1, CAPN13, SDCCAG8, IFNL1, KCNB2, NKAIN2, AXL, KLF13, PRPF6, HVCN1, TEX2, HTR7, PLVAP, SFTPA1, SLC60A1, ARHGAP5, FLT1, RBMS3, SLC37A1, INPP5K, GPR68, PLB1, SNX30, LRRC20, ARHGEF17, CD82, GLIS1, OAS2, KCNA5, CSGALNACT1, LIMCH1, KRT7, ZDHHC17, PPP1R9B, DPF3, MTSS1, FOSL2, FAM81A, SMOC1, C20orf203, SMIM14, LDLRAD4, TCF7, PRKCB, RPS6KA2, PLXNC1, SYT2, JUP, PTK7, GATAD2A, REEP3, CSF1R, HLA-DRB1, ADTRP, ATP8A2, PTGIR, BICD1, POU6F1, RGS6, TBC1D16, MAML2, PEAR1, HSPG2, MBTPS1, AUTS2, MAGI1, TPK1, ADGRB3, HIVEP1, ACOX3, ARHGEF7, SIGLEC1, CPQ, RRP15, ABR, GUCY2C, FGR, COBL, BANP, ZC3H3, POFUT2, SDK1, IRF4, TMEM131L, ABI3, ASAP1, MYH9, SNTB1, HEMGN, LPAR3, BRD3, BTD, PHB1, TBC1D10A, ZNF135, ZNF423, GPD1L, CIROZ, CFAP251, UST, NADK, LRIG1, CCDC12, GAS2L1, FABP6, TOR3A, FXYD6-FXYD2, RIMS2, MARK2, BEND5, DENND5A, IL21R, IGF1R, FOXN3, CCDC32, ATP12A, KIF26B, EMP1, MAML3, APCDD1, FAT4, NRXN3, SARDH, CBFA2T3, RALGAPA2, RNF44, TBL1XR1, SIPA1L3, EGF, ZIM2, TDRP, ZFHX3, NFATC1, ELMO1, CSRP2, STK40, ADAMTS17, ASTN2, MREG, TNFRSF6B, C6orf118, SLC6A20, STMND1, ARID3A, SHROOM3, SMARCAL1, PMEPA1, PLEKHM2, FSCN1, MGAT3, HSD17B6, ZFAT, SNX29, DOCK1, PAX8, CTDSPL, LMBR1, ZDHHC14, PALD1, CACNB4, KLHL29
